Source: Rummagene, which extracts columns of genes from supplementary tables. Genes are given as human symbols even where the study used another organism, and not in the table's order.

Genes (17): COPS5 BDNF TOMM22 ABCA4 COX7C STK38 MAP2K6 ADRB2 MAP2K4 CRHR1 CNKSR1 POR RAB18 CKS2 BRF1 PIGC BCHE
Column: v1.xml-Table_1-Gene_Symbol

Paper: PMC1563181
